Paper: PMC9003231
Source: Rummagene, which extracts columns of genes from supplementary tables. Genes are given as human symbols even where the study used another organism, and not in the table's order.

Column: id1c00513.nxml--Gene_ID
Caption: lines. In this way, we classified them in four categories according to their function (**Table 3**)  Classification of THP-1 DEGs Selected for qPCR ValidationaTransporter activity, transmembrane movement of substances coupled to ATPase activity, and protection against xenobiotics and pathogensAQP9Lipid and cholesterol metabolism and transportANO5CYP19A1Cellular metabolismCellular defense response and signaling pathwayHMOX1SUCNR1
Genes (20): COL4A1 PDK4 ABCG1 ME3 BPHL ANO5 CYP19A1 ABCA10 ABCG2 SUCNR1 HMOX1 PLCB1 SMPDL3A AQP9 FBP1 DYRK3 DHDH TFRC BDH1 SLC24A3

Column: id1c00513.nxml--Category
Genes (5): HMOX1 ANO5 AQP9 SUCNR1 CYP19A1
